Paper: PMC10942021
Gene lists read by software from the paper's tables and supplementary files (Rummagene). Names were converted to human gene symbols, whatever the organism studied; row order is not kept.

Column: pone.0298127.s003.xlsx-DEG_comb_vs_control_only_FC_2-Unnamed_2
Genes (402): ABCD3 ABHD3 ABHD4 ABLIM1 ACAA1 ACADSB ADCY6 ADGRL3 ADPRM ALDH3A1 ALDH3A2 ALG11 ALG8 AMOTL2 AMTN ANKLE2 ANKRD52 ARHGAP1 ARHGAP29 ARID5A ARL4D ARL8A ARRDC3 ATF7 ATOSB ATP6V1D ATP8B3 ATXN7L3B AURKA B3GALNT1 B3GNT5 BAIAP2L1 BCL9L BET1L BICC1 BKGD BLOC1S3 BLVRB BNIPL BSDC1 BUB1 C2orf15 CAAP1 CASTOR1 CBFA2T2 CBX5 CCDC138 CCDC71 CCDC88C CCDC9 CCN5 CDCA7 CDK7 CDKN1B CENPA CEP19 CEP85L CFAP20DC CFAP45 CKAP5 CLHC1 CLK3 CLPTM1L CNNM4 CNPPD1 COG7 CPSF6 CSNK1E CXXC5 CXorf38 CYB5A CYP39A1 DENND5A DGCR8 DHFR DLGAP4 DNAAF10 DNAI4 DNAJA1 DNAJB2 DNAJB5 DNMT3B DPM3 DTD2 DUSP10 E2F7 EDIL3 EEIG1 EFNA1 EIF1B EIF3F EIF4A2 ELF4 EPAS1 EPB41L4A EPM2AIP1 EXOSC2 FAM167A FAM177A1 FBXO25 FOSL2 FOXO3 GCNT1 GNAI2 GNAL GOLGA4 GPAT3 GPD1L GPR180 GPRIN3 GRAMD1B GRB7 GTF2IRD1 GTPBP1 H4C8 HABP4 HAS3 HCFC1R1 HEBP1 HIKESHI HJURP HMBS HPCAL1 HTR1D ID2 IER5L IL15RA IL1R1 IL1RAP IL32 ITPRID2 ITPRIP JUN JUND KCNJ16 KCNK1 KCNK5 KCTD13 KDM6B KIF22 KIRREL3 KITLG KLF3 KLF6 KLHL15 KLHL24 LDAH LHFPL7 LIMK1 LIMK2 LIN54 LIX1L LLGL1 LMO1 LMO2 LNX2 LPCAT3 LRRC17 LRRC8E LTBP4 LXN LYST LZTS2 MAFK MAGEB5 MANSC1 MAP1B MAP1LC3B MAP1S MAP2 MAP2K7 MARF1 MARS2 MAST2 MBOAT2 MCM10 MDH1B MEF2D MEIS2 METRNL MFAP3L MICA MID1IP1 MID2 MIDN MMACHC MOCS3 MPHOSPH8 MRPL1 MRPL2 MRPL20 MRPS7 MSANTD3 MSH2 MSL1 MXI1 MXRA5 MYADM MYCBP MYO5C MYPN NAPEPLD NBPF3 NCAM2 NDEL1 NDRG3 NDUFS6 NEBL NEMP2 NFKBIA NFYA NNMT NPC2 NR5A2 NUF2 OIT3 OLFML2A ORAI1 OSER1 P3H2 P4HA2 PALM2AKAP2 PCDH10 PCDHA9 PCK2 PCLO PCNA PCNX3 PEX2 PFDN2 PHACTR2 PIGL PIK3R1 PIM2 PIM3 PITPNM2 PLAU PLAUR PLEKHG3 PLPP1 PLXNA3 PML POLA1 POLR1F POLR3G PPP1R13L PPP1R18 PPP1R35 PRICKLE1 PRMT7 PRRC1 PSD3 PSG8 PSRC1 QPCTL QSOX1 RAB36 RAB38 RAET1L RALGPS1 RAP2B RBM4 RBM44 RFFL RGS17 RHOA RMDN2 RNASEH1 RNF168 RNF5 RSRC2 RTL8C S100A14 S100PBP SAAL1 SACK1D SACK1G SAMD9 SAMHD1 SBNO2 SCAP SCIN SDSL SEC24D SEMA7A SENP3 SEPTIN9 SERTAD2 SERTAD4 SETD9 SETDB2 SETMAR SFN SH3GLB2 SIAH2 SKP2 SLC25A13 SLC25A37 SLC2A1 SLC30A6 SLC45A3 SLC50A1 SLC7A6OS SLC8A1 SLFN13 SMG9 SMNDC1 SNAI1 SNAPC2 SNRPG SNX16 SPAG9 SPINT1 SPP1 SPTLC2 SRGAP1 SRGAP2B SRGAP2C SRR STARD13 STARD7 STIM2 STK10 STN1 STX1A SUN2 SUSD4 SYNM SYT15 TAF15 TAF9B TAS2R14 TBC1D13 TBC1D15 TCHP TEX9 TGFB1 TGM5 THBD TIGD2 TIMP1 TIPIN TMEM138 TMEM177 TMEM39A TMEM50B TMEM54 TMT1B TMUB1 TNF TNFRSF10B TOX2 TPBG TRAK2 TRAPPC4 TRIB2 TRMT9B TROAP TUBA4A TXNDC9 UBALD2 UBE2B UBE2C UBTD2 UPP1 URB1 UROS USP36 UTP20 UTP25 VAT1 VCF1 VPS37B VSIR WDR3 WDR35 WDR4 WHR1 XIAP ZBTB11 ZBTB43 ZC3H4 ZDHHC23 ZFP36 ZFP36L1 ZFP36L2 ZNF239 ZNF260 ZNF30 ZNF346 ZNF365 ZNF512 ZNF512B ZNF546 ZNF620 ZNF706 ZNF776 ZNF780A ZNF805 ZNF839 ZNF852 ZSCAN5A
